Paper: PMC7508017
Gene lists read by software from the paper's tables and supplementary files (Rummagene). Names were converted to human gene symbols, whatever the organism studied; row order is not kept.

Column: main.nxml--Gene
Caption: errors of immunity produce a phenotype of vulnerability to severe and/or recurrent viral disease (**Table 1**)  Human Molecular Defects of IFN-I Signalling and Their Associated Phenotypesa, bIFNAR1IFNAR2STAT1STAT2IRF9JAK1TYK2
Genes (7): IFNAR1, IFNAR2, IRF9, JAK1, STAT1, STAT2, TYK2
